Paper: PMC6336331 (part 2 of 2)
Source: Rummagene, which extracts columns of genes from supplementary tables. Genes are given as human symbols even where the study used another organism, and not in the table's order.

Column: pone.0210372.s001.xlsx-Table_C-Unnamed_12
Genes (2030): UNC5A, SPOCD1, OPRM1, KBTBD8, GLRA3, TBC1D9, ZNF845, IP6K3, MCF2, DPYSL4, SF3A1, SRPK3, HAS2, PTGES2, DYRK4, PTGER3, COL6A1, TRAPPC9, CDH22, KRT4, LOXHD1, EIF3F, WWC1, DST, PPL, ADAM19, OGFOD3, SVIL, CCDC70, ADAMTS20, TPX2, CCDC39, MAP1LC3A, USP13, PCDHGA1, MAPKAPK2, NELFCD, VASN, FRY, COL1A2, AMIGO2, PKD2, SFI1, RYR1, PBRM1, DNA2, H1-4, ZNF841, RARA, ZNF639, GALNT6, DEPDC7, PCSK9, ORC5, ST14, GTF3C2, MTHFD1, SMCHD1, SBSN, TGM3, ZNF490, ITIH1, CCPG1, EEA1, MYH2, CREBBP, LCOR, PPFIA2, DNAJC12, HOXB1, GRAMD1A, ZFP69B, ABTB1, SLC32A1, ZNF430, BRPF1, STK39, PAX3, CRYBA2, MED1, FAIM2, TMEM150B, ARHGEF11, PRTG, PRPF31, ALOX5, DPY19L3, PRICKLE1, STAT2, SMYD4, SPIDR, CYP4F8, ZNF7, WNT8B, ZDHHC21, MYO10, FRMD1, TPO, YIPF4, COL4A6, SAFB, STARD8, SHANK1, NUP153, SGK1, EFNB1, CFAP44, PCLO, TRPV5, GARIN1A, CIITA, DSG4, SATL1, CD36, LRP2, PLEC, OR1D2, PABPC1, SLC2A3, SHISA9, VAT1L, TSHZ3, CERKL, HTR1E, SMAP2, TRPM2, NFRKB, IGFN1, GAB4, ATP4A, MELTF, SNX32, HTR2C, JADE3, RIC1, DRP2, ATP10B, PPME1, ZNHIT1, PYGM, FLYWCH1, DCLRE1A, GLG1, MTNAP1, KMT2D, MEGF9, LRCH3, YIPF5, GK, TC2N, CHAMP1, FMNL2, CD22, CACNA1S, MTM1, PDHA2, CIDEC, CCBE1, QRICH2, FRA10AC1, ADGRV1, ACSM1, PKHD1L1, STAG1, ZNF117, SYNPO, SLC10A7, KDM1A, GJA10, KIF13B, CTH, MAP4K3, TMC5, COL11A1, PTPRQ, ELP2, PLCB4, FKBP15, ZNF839, MGRN1, ICA1, LAMB4, PORCN, RELL2, TTBK2, CCDC83, SPATA21, SLC17A3, PFKP, HRC, ST3GAL5, POU4F1, DCC, FCN3, HYCC2, LACTB, GPR158, SLC22A12, MARVELD3, ANO3, IL13RA2, CCDC166, RBM14, SMG1, SCIN, TRIM55, PHKA2, TNPO3, UBTD1, PAQR5, DOK4, DNAH8, PAEP, ADAM23, EDAR, ATRX, RPN2, FLG, PRMT5, DGKE, DGKG, PCSK5, STAU1, HECW1, CRPPA, GRIN2C, CLTC, TINAG, ULK1, PLA2G4C, ZNF780A, SCML2, LMOD2, LPAR6, EARS2, PAGE1, USH1C, MCM3AP, F8, CCDC71L, MTX1, LCMT2, SCN3A, THBS1, MAP3K7, ATXN7L1, TBCD, ST7, GTF2F1, EME1, GAA, ERICH1, CNTN2, NPTN, MAP1B, PBX3, RXRB, THAP3, CEP192, CFAP418, ISL1, BLTP3A, TRPM5, RAD50, TDRD15, ADGRL3, ZNF502, CDKN1B, OSMR, TULP4, DLGAP4, ZSCAN10, PSTK, TMEM135, FEV, CRACD, CCDC24, REX1BD, UNKL, HIPK4, GDPD5, DHX16, PPIA, PPP1R16B, TMEM109, ZSWIM9, TRMT2B, GPR137B, ATP12A, PIK3C2G, CHRNA4, PMM1, RASGRP4, LIPI, FAM131B, VWA8, ABCA13, C16orf90, EGFLAM, PKMYT1, UBR5, CLDN19, ALDH2, APBB1IP, DNHD1, UFM1, GDF11, DAZAP1, LRBA, GDF10, KLHL1, ZNF529, ZNF77, P2RX7, MATK, ATP2B3, UBR4, ANKRD12, VIL1, ADAMTS18, CBX4, NOC2L, KMT2E, PARP14, ANLN, GAB1, ZNF280D, OR8D2, TTPA, STAG2, INTS13, ICOS, TRO, NUP214, TMUB2, AGAP1, MAK, CABS1, RSPH6A, H1-7, C2CD5, PODXL, ELMO3, DEF8, HPS3, ZNF280A, COL6A2, ARHGAP36, RICTOR, MUTYH, KRTAP1-1, MICAL2, AOX1, ZNF536, TCFL5, PRDM8, SLC35F2, BTBD3, KIAA1217, KCNB2, POMGNT1, LRRC30, ZNF534, RFX1, SPG7, RAD9A, ITGAV, RHOBTB2, SLC39A12, TOMM70, VARS2, ZNF92, ADAR, SYT17, EML6, AKR1E2, ZNF382, NECTIN1, RAB11FIP3, FGFBP3, BRDT, PELI3, DLGAP3, COL27A1, CUL4B, TMEM117, PSMD5, SIRT3, SERAC1, TP63, AZIN1, MYO1D, GPR139, TMEM132B, FBXO31, IQCE, ME1, RBM6, ERO1A, BRD4, CDHR2, CHD8, IL12RB1, CCDC154, UNC5B, SFSWAP, LAX1, UBR3, SEMA6D, FSCB, ABI3BP, ANK3, TTC17, MAN2B1, GTF3C1, MTA2, AADACL3, SKIC2, HDAC11, MUCL3, KBTBD7, BPIFC, CFAP95, PLEKHG2, ALG2, ADGRL4, GRWD1, PMS1, NSUN2, RHOT1, CDHR4, ARID1B, EMC10, MFSD2B, AFG2A, ATP8A2, MUC21, PATE4, TAAR1, C16orf78, SLC22A2, ADAMTS12, TAS1R1, UBAC2, HMOX1, SERTAD4, SLC2A14, IPO13, POLN, ZIC1, GARIN4, CMSS1, MAP4K4, PRG4, BFSP2, SLC12A1, TTC27, PLCB3, E2F7, ACACB, FCN1, FZD2, ADAMTS1, ATG2B, ZNF91, SLC25A42, DXO, IL2RA, OTUD7A, FLG2, SLC38A4, UBN1, NKAP, VPS35L, SORCS3, PKHD1, BBS7, HMCN2, LARP1, APOL2, DUSP9, NOX1, AARS1, TRAIP, GPR180, TFRC, AKAP13, UQCRC1, TSPYL1, TDRD6, PPP1R12A, ARHGEF10, BCL11B, LAMA4, ZWILCH, PATE1, PRF1, SPAM1, PTPN13, SPTB, RRAGD, INHBA, BRD3, PRR21, POLR2E, SPRED2, KLHDC8B, CDC42EP1, VEGFA, CAD, TBX22, NR3C1, WASHC5, TMEM132D, TTI1, SLC9D1, TTF2, BPIFA2, SLC35B3, HMGCR, CC2D2A, WDR89, GIGYF2, RUBCNL, WTIP, C5, ZFP69, PACS1, LRP4, MAP7D3, SEZ6L2, PTPRB, RAD51AP2, ADAMTS19, TIMM17B, EHD4, HRH3, THG1L, ZNF43, TRMT5, F5, ARPC1B, RACK1, SPAG17, RUNX1, GIMAP7, CELF5, TTBK1, PPY, CTPS1, GBP5, OSBPL6, RPL10, MTCH2, ZNF225, PARVG, ZNF335, PLA2G7, PCNX1, PIK3R5, PKDREJ, GATM, MINDY3, ITPKC, RBM15, FNDC1, SLC23A3, EHD2, RPSA, PXDN, A2M, MACO1, UPP2, LHX3, TSPAN9, SLC45A4, SLC25A28, GPR137, NOBOX, KBTBD6, ITGB6, XRCC6, REC114, OR1S1, MCUR1, NPRL3, UNC13C, LEPR, SLC34A2, ADAM17, ACACA, HCN1, EPB41L3, ARMCX1, RP1L1, PTPRD, CYP4F12, ACVR1C, IPO11, MTFR2, NFIA, TNIK, NCOA2, CAB39, RBM26, KLHL40, PDXDC1, PPP3CC, PCDHA2, SLC6A16, CPLANE1, HSD3B2, DNAAF8, FOSB, ITPRIPL1, COL3A1, RYK, KLK11, FBXO38, RGS22, DDX4, RPF2, EDIL3, FREM2, TANK, HLA-DRB1, HPCA, MTERF3, CENPU, NPPB, CNOT4, AUTS2, BLTP3B, AHCYL1, DMD, KIAA0586, DAZL, NT5C2, CRHR1, PTPRS, OCA2, NOL3, RBBP8, MRPS7, NAP1L3, TRIM9, ALDH7A1, KLHDC9, HELZ, QSOX1, GAREM1, PLD1, MRC1, AADAT, PARP10, SEC24A, OR8G5, DIAPH1, MYO16, RUSC2, MUC6, DDX53, SGIP1, DSCAM, ZSCAN29, NCOA6, PARL, NLGN1, MRPS27, SLC51A, COL7A1, HSPD1, RBM34, UPK1B, PUM1, ISLR2, AGGF1, RGL4, KRTAP5-5, MMP7, PDXK, SDCBP, DNAH11, CATSPERD, TANC2, GNAS, BIRC7, POU6F2, CCDC185, ZNF716, PTEN, ALS2, DDX5, PIM2, P2RX2, MMP24, CUL3, EVI5L, ZNF83, LMAN1, RAD54B, C21orf58, CCR3, MYO9A, TICRR, TAF3, ZNF805, SMARCE1, COLEC12, SHLD1, APC, FAM47B, KCNQ5, PZP, TASOR2, MYOM2, SRPRB, CCDC77, ABCB5, MUC16, LAMC3, FBXO42, TRAPPC10, ALG8, ZNF418, ABCA7, SCML4, COL16A1, GRIA2, PEX13, NLRP8, PNPLA1, RALGAPB, F11R, GDPD2, GPR152, PCDH9, DTX1, PGM2, DOCK3, GLYATL1, CRYBA1, UBE2E3, SLC12A4, ZNF680, CHRNB2, BKGD, SEPHS1, TRIM29, ERN1, IPO7, SPEG, HEATR5B, JMJD4, TUBB6, GART, SCN10A, CASC3, NLRP9, CLIC6, CRYBG2, SEPTIN4, ROCK2, BRD1, OR2L3, NUDC, HSPB3, PDE1C, AHNAK2, MYPN, RPGRIP1L, CD151, PPM1E, TACC2, TRRAP, TMEM125, DIDO1, SARDH, TMPRSS15, SLC36A3, NEK4, USP54, DAAM2, DIS3, DHRS1, POLE, ACTN3, OR8G1, TNRC6B, GRM1, MCIDAS, TDRD9, MAPKAP1, UBA1, NGF, GGA2, OCIAD1, KANSL1, SNAPC4, L3MBTL4, TRAPPC8, ANGPT4, ARPP21, MYO5A, ACP2, LAMA1, PHACTR3, SENP7, ATP13A3, TEX11, CACNA1E, LAMB3, MOS, CSMD1, ZNF692, CEP128, MED12, RFC3, PPP6R2, VASH1, ENPP3, SERPINB8, CCDC34, TP53, SPRR1A, KDM8, PARVB, DNAAF5, OR2A14, WRAP73, ALX4, MID1, KRT73, KLHL10, NLRP1, GOLGA4, CEP152, FN1, PAPPA2, ATXN3, SRPK1, MAST2, SLC14A1, KIF3B, CDH4, EEFSEC, HIVEP2, ZNF423, ARMC9, SSC5D, KRT76, CHST1, TTC28, FAM8A1, WDR11, KCTD18, ZNF665, USP34, ZNF626, GCC2, CPA1, CATSPERB, TCN1, OR8I2, SAMD4B, SPTBN1, MOV10L1, BANK1, SERPINA11, NEXMIF, FERRY3, ADCY10, SIGLEC15, MYH3, POLQ, PLEKHG4B, CD163L1, PCDH17, PPP4R4, AFF4, C3orf38, SLC13A3, DPF2, LIN9, ATP1A3, TCHH, LRRK2, CEP290, CLSPN, HSPA1L, SCN11A, INVS, TNRC6A, SLC25A47, ZBTB5, PEG3, NUP155, ECE1, EHMT2, FLACC1, PCF11, TUBA4A, RAB44, FOXP3, CACNG2, OR1L6, LUC7L3, CABLES1, ZDHHC13, TMC6, NSD1, FNBP1L, CEP295, COL4A4, XIRP2, MMP3, BBS9, MYH9, CRNN, MBOAT4, NADSYN1, USP8, PFKL, SEC23B, TAF2, YLPM1, MROH1, NCAM1, FAM120B, GFOD1, CCDC120, ANAPC5, PCDHB1, DISP3, MACF1, STRIP2, SLC28A1, LRRC8C, MTFP1, WDR33, MKX, FAM81A, TLCD5, ZNF140, PRSS50, EPHB2, ZNF283, ABCC2, ALOX15B, SETX, ADAM30, CERS3, CMTR2, TBX3, TXNDC2, NES, TFE3, NACAD, PCDH12, MYH4, NF1, IQGAP2, OR2K2, PRAM1, THBS4, GAB3, ANKRD24, TIPE3, SETD5, ZRANB1, INCENP, INPPL1, TMEM190, KYAT3, SPACDR, PDE6C, ARL13A, TNRC6C, TMCO2, DBF4B, ACOX1, TRMT1L, BCORL1, PTPN23, PLIN4, SLC5A10, ZC3H12B, GPC2, WDR7, MYO9B, TAPBP, EIF3M, BPGM, RAMP2, B3GAT2, RPS6KA2, PAX6, ARMC2, EPS8, EPC1, OR52A1, GNPNAT1, XK, MGAT4C, HLA-DQB2, IQCH, DLK1, OSGEPL1, PIF1, KIAA0408, ZNF84, PLCH2, ANKRD50, CHERP, TET1, C4BPA, TRPC1, CARS2, TREM1, TMEM247, CDK5RAP3, SH3GLB2, CYFIP1, OBSL1, PCSK1, EPHA7, PCDHGA2, ZNF493, KAT2A, TOR1A, ZBTB7A, POLR3C, PAPOLG, ZNF729, KCNJ10, ATAD5, BRD10, KMT2B, ADRB3, LRATD1, ADAM22, L3MBTL3, TG, MYO7B, SLITRK6, ZNF737, IGHMBP2, ASH1L, DIAPH3, KCND3, GNAL, DERL3, SLC22A25, THPO, IL17REL, PRKRA, RAB19, CCT3, DNAJC13, DNAH6, PLEKHM2, USP37, CFAP99, SLC1A4, EHBP1, TDG, KMT2C, MEFV, PEPD, MPRIP, B3GNT6, SLC38A6, FGD3, MNX1, SLC26A9, FMN2, NRF1, AMPD1, DENND2A, ASCC2, ST6GALNAC5, JADE1, TIPARP, HNF4G, TRIO, PLXNB3, AGFG1, SAMM50, OR10AG1, SEC31A, SBK2, SBSPON, DYNC1H1, SERINC4, MPP1, ARHGAP12, CDAN1, CDC40, DIS3L2, GATA6, CCDC33, MYH6, ETFDH, SNX16, SMARCD3, THBD, SLC5A12, GRM6, VGLL1, APBA3, SI, TENM4, EPX, ACO1, BRSK1, SLC5A4, P2RY6, ENPP5, ABCA8, WDR19, GIMAP4, WARS1, EEF1A2, LMBRD2, PHEX, PEX5L, BAIAP2, CFAP90, WDR91, CYB5D1, STIM1, NFATC4, LAMTOR5, HIP1R, ARHGAP44, CELSR1, GXYLT1, BLTP1, ZNF566, ZNF730, KIT, CCNG2, RBP3, KRT6A, CHST8, ZNF823, RNF17, SPTBN4, AKAP12, CNTROB, ATG2A, PRKDC, TMEM263, FAM47C, ARHGEF16, TEP1, PKM, TCF3, ZAN, DDR1, CLEC16A, OR2L8, LAMB1, PDZD2, NOTCH3, TUB, ASTL, FIP1L1, TRIM28, LARP4B, MBD5, CRYBG3, LILRB4, DSCAML1, ZNF248, ZBTB41, PRKCI, KCNAB3, TAS2R30, REPS1, RASGEF1B, KRT1, RTN4, SLC25A23, RBM5, ANKRD10, NIT2, MMP19, C9orf72, PRICKLE3, UGP2, ZNF678, AGBL2, TCEA2, ABCA2, ATP2B1, LSM12, ZNF726, MUC5AC, MAGEC1, DAAM1, PAK1, ENOX2, PRSS23, DYNC1I1, PRKD2, POLRMT, DNAH10, DHX34, NBAS, SPATA31H1, YAP1, MYADM, XPC, AQR, SOCS7, FBN2, PDCL3, KHDC4, SALL2, ZNF700, SEMA5A, STRBP, RB1, TECPR2, PLEKHG1, RPS6KA3, TMPRSS9, MPEG1, TMEM43, DICER1, CEP120, TSC22D1, ACP4, WDR12, NCKAP5, PALM, SNRNP27, ZNF670, ARHGAP39, CYP4B1, SCAF11, SSX2IP, TOP2A, UBE3B, TDRP, ARHGAP45, GPRASP2, CYP4F22, PLAT, ZUP1, NBEAL2, TCTN3, TREH, XKRX, ZFR2, ZNF350, ARR3, MROH2B, RASL12, ETAA1, SBK3, ZNF28, ERBIN, PCDH19, CREB5, KIAA1549L, INTS7, TTC39A, CD44, CCDC171, TBC1D4, ZNF85, OR5J2, ADCY4, KCNK13, AGO1, MAP3K4, CCR8, FOXL1, JKAMP, NUP205, MAPK8IP1, STK25, TREML2, ZNF681, FLNA, CCDC87, TRAP1, TRDN, PIWIL1, PGLS, TOPAZ1, TMEM168, ZSCAN22, IGSF10, LETM1, CNTNAP4, PTRH1, CCDC81, CILP2, MAP1S, IVD, CIP2A, OR2D3, TIFAB, WWTR1, SPI1, PTGIS, CNKSR2, AGPAT4, RFX3, TBC1D14, CHD7, TAF1, AGR2, ZNF831, PPP1R42, SMC1A, KIAA1755, LAMA2, RP1, CELSR2, COL9A2, CFAP58, TMEM218, RRP15, MAST4, ZDHHC12, LCE1B, IFI16, INTS6L, OR7G3, ZNF148, CBY3, SCN1A, AIPL1, SON, CD101, CPAP, CHST10, MUC17, ACLY, DLG2, OBSCN, ATM, ZFYVE19, GABRG2, COL12A1, LARP6, PRDM10, SCUBE1, ROBO1, TOP3A, GLB1L, PIK3CA, ATRNL1, DGKA, LYPD6, TSSC4, PWP1, NAV2, KLKB1, C16orf96, USP9X, MEI4, SLC17A7, OR2T1, RGS12, TRIM4, RALGAPA2, NFATC1, CACNA1H, ANKRD26, CLCN7, RANBP9, EPHA2, AK2, OXCT1, NUP50, FAM50B, GALNT5, FNBP4, KRIT1, KIAA0232, GRM5, SLC25A22, SLC38A10, PACSIN1, MS4A13, CARHSP1, CACNA1A, GON4L, MYB, LTK, OXR1, OTOF, CDK8, CFAP206, INPP5F, MCM2, TRANK1, FHAD1, WRNIP1, KL, ADAM15, RAPGEF3, ZNF850, MN1, KCNRG, TOM1, NUDT19, OTOG, ARMCX3, HEATR5A, NR2C2AP, NR1H4, VPS13C, B3GALT6, MDN1, N4BP2, BIRC6, NLGN2, CACNA1F, NANOS3, CCKAR, VWA7, CRAMP1, GLIPR1L2, FXYD4, SLC60A2, KLHL26, OCSTAMP, TNFAIP6, CCT2, TYRO3, LGMN, SBF1, SYT5, SP9, UNC93A, DERA, REV1, ZSWIM5, CROT, SYAP1, PARP4, CARD10, B4GALT6, LRTM3, HEATR6, COX7A2, CNOT11, ZNF275, MPG, RSPH4A, TAOK3, WNK3, SFTPA2, MYO3A, ZNF816, ADGRG2, COL22A1, FCHSD1, HNF4A, ZNF257, GDAP1, ZNF486, SLIT1, ERRFI1, FAM149B1, EIF4G3, ANKRD34C, PNLDC1, VBP1, WDFY4, CLEC12A, PTPRO, BDP1, VRTN, TMPRSS2, DLEC1, SEC61B, PLCZ1, GAPT, KCNH8, IQSEC2, SLC39A2, FOXD3, TMCC1, APOE, MSH2, ZBTB16, KRTAP4-6, RAB34, GARNL3, NEUROG3, KDM5C, CTNND2, RPTN, PRRT3, KIF26A, POLG, ZNF469, QSOX2, CPA2, CACNA1I, MAST1, UTP20, KIF23, PBX4, ALX3, AP2A1, PAX1, PLEKHA7, LRRC49, SMURF1, APOO, SDK1, ZNF846, PRPF8, SLC44A1, TCOF1, LLGL2, JMJD1C, LRP1, TDRD5, TLL1, NUP160, MUC3A, C1orf174, BIK, PECAM1, CANT1, ABCA4, PDGFRB, ABCB7, SCUBE2, SIK2, GUCY2D, IL2RB, ABCB1, ZNF114, UBLCP1, SMYD5, SLC47A2, FKBPL, RAG1, ITGB4, USH2A, PIK3C2B, C5orf22, UNC80, CATIP, ZSCAN18, ITSN1, CFAP184, NUSAP1, SUMF2, MICALL2, DLC1, TBX18, SPRED3, TFPI2, COL6A6, FOXP4, METTL9, PPIL4, DSG2, GABRG1, SLC20A1, PPIP5K2, MYO1A, GPNMB, EML3, PML, SACK1G, HBP1, OR52M1, TUBA3C, PIM1, FAT2, TMEM273, MUC5B, OPHN1, WIPF1, PCDHGB4, SRPRA, PDE6D, FASN, CSK, CHD4, CACNA1C, TMEM229B, ANK2, ABCG2, CFAP52, FHL5, STKLD1, RNF14, LRRC7, N4BP2L2, MED13L, KNL1, NEB, PGAP2, PAX8, COL4A2, TMEM94, FTCD, ATRN, ASIC1, ZNF560, DIMT1, EMX1, FANCM, THSD4, PCDHB3, CBX6, OR9G1, CRAT, JMY, MCMBP, IGDCC4, CDH13, RERE, PLCL2, SCN8A, DOK5, UGT2A3, IQCN, METTL3, ZNF23, FNDC3A, NUDCD1, GABRE, HAPLN1, SCN4A, ZNF608, ALPK3, DLG1, EVA1C, FAT3, COPB2, GPATCH8, PLSCR4, VPS13B, OR5H14, PTCH1, GPR82, RUSC1, ELAPOR2, ZNF107, POLR1G, YJU2B, SCGB3A2, MYH13, NPAT, ASB15, ARHGAP29, CORIN, VSIG2, TRPC6, DNAH17, MARF1, DENND2B, ZNF660, SSH2, CAMSAP2, KCNQ2, JRK, KDM2A, REV3L, DNAI1, B4GALT5, HTATSF1, WDR77, CHD5, ABCA10, GOLGB1, CD2AP, CDX2, ATP5F1A, PRRC2C, TEDC2, OR5M1, ERBB3, SYNE2, A2ML1, MRI1, WDR87, ALDH5A1, SHISA6, NAGLU, GSDMC, CIT, SH2B1, OR4P4, OR5AR1, PRUNE2, FLT3, BMPR1B, TAF1L, SKOR2, SUCNR1, KCNS2, MMP16, PREX2, UTRN, RPS6KL1, SFMBT2, FXYD3, INTS8, SYCE1, RNF157, OR6Q1, PSCA, DRC7, H2AC12, FARSA, PSD3, ZNF480, VPS8, MC4R, SCNN1G, IKZF2, LEP, OPRD1, CCNB3, IHO1, ZNF253, XIRP1, TMEM132C, RABGAP1, NCOR1, NLRP13, PNCK, AKAP9, CLIP2, KRT18, OLFM4, HSD11B1, CFAP43, RTTN, GYG1, SLFN12, PRB3, AARD, PIBF1, LYSMD4, RIMBP2, TNIP1, PIEZO1, SPDEF, ZNF334, TBC1D9B, ZNF471, SCN5A, SETBP1, KIFC2, CUL7, CCDC158, RC3H2, ILRUN, DNM1L, DZIP1, CFAP65, ADCY8, SUPT5H, ZNF721, ARHGAP22, NUBPL, LRRC4, SYCP2, ITGA2, EPB41, KDM5A, ARMC3, SLCO6A1, IQGAP3, RB1CC1, FLNB, TMED8, PSEN1, ZMYM4, MAP2, F7, ZNF93, ZNF347, BEND5, DDX24, ADAMTS17, NOP14, ZNF607, INTS12, ZNF732, ABCC1, TANGO6, C9orf85, SLC16A9, BLVRA, OTOP3, CLSTN2, FBXO11, FXR2, ADAMTS8, CPNE5, COL4A3, EIF2B1, MAP3K10, CNNM1, PAMR1, SIPA1L2, NALCN, TEX14, DDOST, PLK4, LZTR1, OTUD5, GNPAT, MBP, ZNF106, HSPG2, TRAFD1, ERMN, PHIP, STAM2, CSF1R, DNAH3, KANK1, CLSTN3, STAT1, XRCC5, ZNF595, APOB, NELFE, DMPK, ANPEP, RUBCN, ABCC6, APOA2, HEYL, GABRR1, ZNF215, DNAH5, AWAT1, ZNF675, NFASC, WASF3, PCDHAC1, GABBR1, NGLY1, KCNK18, MAP4, ROBO4, ZNF439, DRC11, FRK, PGM1, SPON1, SYNCRIP, OR14J1, BTBD19, AHNAK, ERCC6L2, IL5RA, NLRP2, DGKQ, QTRT1, RAI2, PALLD, MYCBP2, CCDC89, C1RL, HUWE1, TCF19, HLA-DQB1, ATG9B, MUC13, RHPN1, ANKRD13C, WIPI1, RBM44, ARID1A, TUT1, KIF21A, NRK, ATN1, SERTAD1, EPHB1, CDC6, MPL, FPGT, FAT4, HABP2, RNF103, CARD11, ADAM20, ADGRG6, BRCA2, E2F8, SYNE1, TRPM6, SLC22A17, ZFYVE1, GLI2, SP8, GBF1, DCHS1, FSIP2, HAUS3, FER1L6, NPAP1, ABHD11, ITIH2, KCNT1, BEGAIN, RAD21L1, PCNT, ELFN2, WWC2, CFAP91, CHUK, ADGRE1, ABCC9, GC, MRGPRX2, PRDM15, PNPLA7, PRDM1, FGF2, PPP5C, SEC14L5, PTPRR, UGT3A2, CHTF18, ZIC5, SLC25A11, ZNF420, ABHD16B, FITM2, F11, MFAP3L, MBLAC2, STUB1, DOP1B, TTN, NLRC5, ZNF507, BCL9L, DPEP1, KIF14, VWF, CDHR5, C18orf21, DLG5, PPP2R5C, TCF7L1, RFX8, OR6C74, MITD1, COL5A2, ACTL9, TMEM183A, MYO18B, ITPRID1, RASL10B, ZMYM1, STMND1, ZC3H13, MUC12, VDAC2, PPP2R3A, ZNF10, PI4KA, NOTCH1, SIGLEC1, OVOL1, PRR36, MYH7, CELF4, RNGTT, LRP12, TAB3, GNA15, MTCL3, ASL, ZNF543, BEND2, SLC6A5, REEP1, ITGA8, DDB1, TBC1D32, NECAB2, GTF2B, RNF207, NMT2, SCARF2, PTPRJ, NIPBL, OSBPL9, FMN1, CR2, PSD2, INSL6, GREB1L, SPATS1, NPHP3, UNC13B, TARS3, FLRT1, SCO2, PIK3AP1, LONRF3, TMEM131, GFM2, CHRD, GDAP1L1, ZW10, MIF4GD, YTHDC1, PXYLP1, AMBRA1, SH3TC1, KCNA1, CNGA2, SPEN, HMCN1, ADAM12
